Gene lists read by software from the paper's tables and supplementary files (Rummagene). Names were converted to human gene symbols, whatever the organism studied; row order is not kept.

Genes (119): ADAM9 AGAP2 AKTIP AMOTL2 ANP32A ANXA2 ARHGAP19 ARHGAP29 ASPH BAG3 BCAR3 BLM CAPN2 CCN1 CCND1 CEP170B CHMP4B CLDN1 CNOT9 COL6A3 CTTN DDHD1 DDN DNAJC17 DOT1L EGFR EIF3L EMP1 EPHA2 FAM114A1 FBXL19 FNDC3B FOSL1 GBP3 GIPC1 GNG12 GPR143 GPRC5A GPX8 IER3 IKZF1 ITGA2 ITGA3 ITGB5 KDELR3 KIF26A KIFC3 KRT15 KRT18 LAMB3 LIF LMNA LTBR MATN3 MCM5 MET MLPH MYB MYOF NCEH1 NIBAN2 NRXN2 NUDT8 OSGIN1 P4HA2 PARVA PERP PHLDA2 PLAAT3 PLEC PLEKHN1 POU2AF2 PPIC PROM2 PRSS23 PSORS1C1 PSTPIP1 PXDC1 PXN RBFOX2 RCOR2 RHBDF1 RHOC S100A10 S100A11 S100A13 S100A16 SDC4 SEPTIN6 SERBP1 SERPINH1 SGMS2 SH2D3C SH3BP1 SH3D19 SLC35D2 SLC49A4 SLC9B1 SLC9B2 SMAP2 SNRPA SOWAHB SP7 SPN SPSB1 SQSTM1 SSH3 TGFBI TNFRSF12A TTLL12 UGCG UPP1 VMP1 WWTR1 XRCC5 YAP1 ZBED4 ZBTB38 ZGRF1
Column: 12967_2025_7153_MOESM1_ESM.xlsx-LIMEFeatures_Transcriptome-Unnamed_1

Genes (111): ACADVL ADAM9 AHNAK AHSG ANP32A ANP32E ANXA2 APMAP ASPH ATG9A ATP1A1 BCL2L1 BID CANX CAT CAVIN1 CD59 CERS2 COL6A2 CTNNA1 CTNNB1 CTSB CTSD DDOST DUT EMC2 ERGIC3 F5 FAM184B FKBP5 FNDC3B GNG12 GOLGB1 GTF2I GTPBP1 HDHD2 HIBADH HMGB2 HSDL2 IARS2 ITGA3 ITGAV ITGB1 ITPR3 ITPRID2 LEMD2 LIMA1 LIMD2 LMAN2 LMNA LSM7 MBOAT7 MCM2 MCM3 MCM4 MCM5 MCM6 MCM7 MET MYO1C NASP NCEH1 NCLN OGDH PAICS PHGDH PLEC PPA1 PTMA PTPN1 PVR RAB10 RAB5C RANBP1 RBBP4 RBM12 RBMS2 RCC2 REEP5 RHOC RPA3 RPN2 RRAS RRBP1 RTF1 RTN4 S100A10 SDC4 SERBP1 SERPINH1 SLC25A24 SLC35F6 SNTB2 SQSTM1 SSBP3 STMN1 STX5 SUCLG1 SUCLG2 SUN2 TMED7 TMED9 TMEM245 TMEM43 TOR1AIP2 VAPB VDAC1 VTN YARS1 YIPF6 ZFPL1
Column: 12967_2025_7153_MOESM1_ESM.xlsx-LimeFeatures_Proteome-Unnamed_1

Genes (148): ACAP1 ADAM9 AGAP2 AKTIP AMOTL2 ANP32A ANXA2 ARHGAP19 ARHGAP29 ASPH BAG3 BCAR3 BICDL2 BLM C1orf210 CAPN2 CAV1 CAV2 CCN1 CCND1 CD48 CD53 CEP170B CHMP4B CLDN1 CNOT9 COL6A3 CRIM1 CTTN DDHD1 DDN DNAJC17 DOT1L EGFR EIF3L EMP1 EPHA2 EPN3 FAM114A1 FBXL19 FHL2 FNDC3B FOSL1 GBP3 GIPC1 GNG12 GPR143 GPRC5A GPX8 GRHL2 IER3 IKZF1 IRAG2 ITGA2 ITGA3 ITGB5 KDELR3 KDF1 KIF26A KLHL6 KRT15 KRT18 KRT80 LAMB3 LGALS3 LIF LMNA LTBR MAP4K1 MARVELD3 MATN3 MCM5 MET MLPH MYB MYOF NCEH1 NCKAP1L NECTIN4 NIBAN2 NRXN2 NUDT8 OSGIN1 P2RY8 P4HA2 PERP PHLDA2 PLAAT3 PLEC PLEKHN1 POU2AF2 PPIC PROM2 PRRG2 PRSS23 PRSS8 PSORS1C1 PSTPIP1 PTPN7 PXN RAB25 RASAL3 RBFOX2 RCOR2 RHBDF1 RHOC S100A10 S100A11 S100A13 S100A16 SASH3 SDC4 SEPTIN6 SERBP1 SERPINH1 SGMS2 SH2D3C SH3BP1 SH3D19 SLC35D2 SLC49A4 SLC9B1 SLC9B2 SNRPA SNX20 SOWAHB SP7 SPN SPSB1 SQSTM1 SSH3 TASL TGFBI TM4SF1 TMEM125 TNFRSF12A TRAF3IP3 TTLL12 UGCG UPP1 VMP1 WAS WWTR1 XRCC5 YAP1 ZBED4 ZBTB38 ZGRF1
Column: 12967_2025_7153_MOESM1_ESM.xlsx-FinalFeatures_LIME_Correlated-Supplementary_Sheet_7_Final_Features_LIME_Correlated_Features

Genes (131): ACADVL ADAM9 AHNAK AHSG ANP32A ANP32E ANXA2 APMAP ASPH ATG9A ATP1A1 BCL2L1 BID BTF3 CANX CAT CAVIN1 CD59 CERS2 COL6A2 CRKL CTNNA1 CTNNB1 CTSB CTSD DDOST DUT EMC2 ERGIC3 F5 FAM184B FKBP5 FNDC3B GNG12 GOLGB1 GTF2I GTPBP1 HDHD2 HIBADH HMGB2 HSDL2 IARS2 ITGA3 ITGAV ITGB1 ITPR3 ITPRID2 LEMD2 LIMA1 LIMD2 LMAN2 LMNA LSM7 MBOAT7 MCM2 MCM3 MCM4 MCM5 MCM6 MCM7 MET MYO1C NACA NASP NCEH1 NCLN OGDH PAICS PFDN2 PFDN6 PHGDH PLEC PPA1 PTMA PTPN1 PVR RAB10 RAB5C RANBP1 RBBP4 RBM12 RBMS2 RCC2 REEP5 RHOC RPA3 RPN1 RPN2 RPS12 RPS14 RPS17 RPS19 RPS2 RPS20 RPS21 RPS25 RPS28 RPS3A RPSA RRAS RRBP1 RTF1 RTN4 S100A10 SDC4 SERBP1 SERPINH1 SLC25A24 SLC35F6 SNTB2 SQSTM1 SSBP3 STMN1 STRAP STX5 SUCLG1 SUCLG2 SUN2 TMED7 TMED9 TMEM245 TMEM43 TOR1AIP2 UBE2L3 VAPB VBP1 VDAC1 VTN YARS1 YIPF6 ZFPL1
Column: 12967_2025_7153_MOESM1_ESM.xlsx-FinalFeatures_LIME_Correlated-Unnamed_1

Genes (131): ACAP1 AGAP2 ANP32A ANP32E ARHGAP19 BICDL2 BID BLM BTF3 C1orf210 CAVIN1 CCN1 CD48 CD53 CLDN1 CNOT9 COL6A2 CRKL DDHD1 DDN DOT1L DUT EIF3L EMP1 EPN3 F5 FBXL19 FKBP5 FOSL1 GPR143 GPRC5A GRHL2 GTF2I GTPBP1 HDHD2 HMGB2 IKZF1 IRAG2 ITGA2 KDF1 KLHL6 KRT15 KRT80 LAMB3 LIF LIMD2 LSM7 MAP4K1 MARVELD3 MATN3 MCM2 MCM3 MCM4 MCM5 MCM6 MCM7 MLPH MYB NACA NASP NCKAP1L NECTIN4 NRXN2 OSGIN1 P2RY8 PAICS PFDN2 PFDN6 PHGDH PLEKHN1 POU2AF2 PPA1 PROM2 PRRG2 PRSS23 PRSS8 PSORS1C1 PSTPIP1 PTMA PTPN7 RAB25 RANBP1 RASAL3 RBBP4 RBM12 RBMS2 RCC2 RCOR2 RPA3 RPS12 RPS14 RPS17 RPS19 RPS2 RPS20 RPS21 RPS25 RPS28 RPS3A RPSA RTF1 SASH3 SDC4 SEPTIN6 SERBP1 SH2D3C SH3BP1 SLC9B1 SLC9B2 SNRPA SNX20 SOWAHB SP7 SPN SSBP3 STMN1 STRAP TASL TGFBI TMEM125 TRAF3IP3 TTLL12 UBE2L3 UGCG VBP1 VTN WAS XRCC5 YARS1 ZBED4 ZGRF1
Column: 12967_2025_7153_MOESM1_ESM.xlsx-ClusterWise_ResistantMediators-Supplementary_Sheet_9_Transcriptomic_and_Proteomic_Genes_Associated_with_Resistance_in_Cluster_1_Cluster_2_and_Both_Clusters

Genes (194): ACADVL ACAP1 ADAM9 AGAP2 AHNAK AHSG AMOTL2 ANXA2 APMAP ARHGAP19 ARHGAP29 ASPH ATG9A ATP1A1 BAG3 BCAR3 BCL2L1 BICDL2 C1orf210 CANX CAPN2 CAT CAV1 CAV2 CAVIN1 CCN1 CCND1 CD48 CD53 CD59 CEP170B CERS2 CHMP4B CLDN1 COL6A2 CRIM1 CTNNA1 CTNNB1 CTSB CTSD CTTN DDHD1 DDN DDOST EGFR EMC2 EMP1 EPHA2 EPN3 ERGIC3 FAM114A1 FAM184B FHL2 FNDC3B FOSL1 GBP3 GIPC1 GNG12 GOLGB1 GPR143 GPRC5A GPX8 GRHL2 HIBADH HSDL2 IARS2 IER3 IKZF1 IRAG2 ITGA2 ITGA3 ITGAV ITGB1 ITGB5 ITPR3 ITPRID2 KDELR3 KIF26A KLHL6 KRT15 KRT18 KRT80 LAMB3 LEMD2 LGALS3 LIF LIMA1 LIMD2 LMAN2 LMNA LTBR MAP4K1 MARVELD3 MATN3 MBOAT7 MET MLPH MYB MYO1C MYOF NCEH1 NCKAP1L NCLN NECTIN4 NIBAN2 NRXN2 NUDT8 OGDH OSGIN1 P2RY8 P4HA2 PERP PHLDA2 PLAAT3 PLEC PLEKHN1 PPIC PROM2 PRRG2 PRSS23 PRSS8 PSORS1C1 PSTPIP1 PTPN1 PTPN7 PVR PXN RAB10 RAB25 RAB5C RASAL3 RBFOX2 RBMS2 RCOR2 REEP5 RHBDF1 RHOC RPN1 RPN2 RRAS RRBP1 RTN4 S100A10 S100A11 S100A13 S100A16 SASH3 SDC4 SEPTIN6 SERPINH1 SGMS2 SH2D3C SH3D19 SLC25A24 SLC35D2 SLC35F6 SLC49A4 SLC9B1 SNTB2 SNX20 SOWAHB SP7 SPN SPSB1 SQSTM1 SSBP3 SSH3 STX5 SUCLG1 SUCLG2 SUN2 TGFBI TM4SF1 TMED7 TMED9 TMEM125 TMEM245 TMEM43 TNFRSF12A TOR1AIP2 TRAF3IP3 UGCG UPP1 VAPB VDAC1 VMP1 VTN WAS WWTR1 YAP1 YIPF6 ZBTB38 ZFPL1 ZGRF1
Column: 12967_2025_7153_MOESM1_ESM.xlsx-ClusterWise_ResistantMediators-Unnamed_3

Genes (64): ADAM9 AKTIP ANP32A ARHGAP29 ASPH BID BLM CAV1 CAV2 CHMP4B CNOT9 COL6A3 CTSD DNAJC17 DOT1L DUT EGFR EIF3L ERGIC3 F5 FBXL19 FHL2 FKBP5 GBP3 GOLGB1 GPX8 GTF2I HIBADH IARS2 ITGA3 LSM7 MCM5 MET MYOF NCEH1 OGDH PHGDH PLEC POU2AF2 PTMA PTPN1 RAB10 RAB5C RBBP4 RCC2 S100A16 SERBP1 SLC9B2 SNRPA SNTB2 SQSTM1 STX5 SUCLG1 SUN2 TM4SF1 TMED9 TMEM245 TTLL12 UPP1 VMP1 WWTR1 XRCC5 ZBED4 ZFPL1
Column: 12967_2025_7153_MOESM1_ESM.xlsx-ClusterWise_ResistantMediators-Unnamed_6

Paper: PMC12613443
